Gene lists read by software from the paper's tables and supplementary files (Rummagene). Names were converted to human gene symbols, whatever the organism studied; row order is not kept.

Genes (71): MEIS1, GNPTG, GUCY1A1, SS18, HSP90AB1, ZC3H12A, PTBP1, SYMPK, SMG1, SAFB, RPS8, PPOX, GEMIN4, QSOX1, ROBO4, RBBP5, GLA, TNPO1, HDAC2, RNF139, SIK2, NAT10, MYCBP2, RRM2, FAM110A, LYZ, ZNF655, FANCD2, PTPN7, MRPS2, RPL14, RPS19, SUPT3H, UBA1, JUND, TAF12, POC1B, SOCS4, IP6K2, LLGL2, RBSN, TAX1BP3, ZCCHC8, NUP85, SH3BGRL2, RALGPS1, MDH2, TCEA2, PCYT1A, NBL1, HLA-DRB5, ORAI2, PREX1, EIF1B, MRPS35, DYNLRB1, LIMK2, ERRFI1, HIPK1, NSUN4, OSBPL10, ETFA, SH3GLB1, MARK1, PEDS1, RAB11A, RASGRP1, NR2F6, GNE, WWC2, SPG21
Column: srep17386-s2.xls-S6-Unnamed_35
Caption: Supplementary Tables

Genes (67): VBP1, RBM33, SOCS5, SYNJ1, HM13, RPL15, RPS8, METAP2, HAND2, RPS6KA4, NR3C1, SMC4, ZNF35, PICALM, UPF2, TP53INP2, TCF7, PRF1, HIPK2, QKI, F2RL1, SLIT3, OAZ1, RPP25, NADK, MARK2, TARDBP, FAP, HSPA14, HAGH, MMP19, LSM14B, STAT2, SERBP1, MRPS30, YEATS4, MAP3K3, RASSF1, KRR1, PEA15, TXLNA, KLF10, GSTM4, SETD1B, EIF6, RBM47, SF3A2, GGT7, PBLD, NDUFB5, PTGS2, NUP98, SVIP, NUMA1, ETFB, PSME1, GLO1, FBLIM1, SMNDC1, HDAC4, SUPT7L, MDN1, FASTKD5, NUDT3, TAOK3, TRAK1, RNF14
Column: srep17386-s2.xls-S6-Unnamed_36
Caption: Supplementary Tables

Genes (67): NOLC1, GIPC1, PRKCB, NUP58, NELFA, TES, PIP4K2B, THAP1, HSD11B1, NRBF2, NOTCH3, FBLIM1, FEN1, SPSB2, RILPL2, RCAN1, ZNHIT2, FASTKD1, WASF2, OAZ2, GSTO1, OSBP, FDX1, USP3, MYNN, TRAF6, RBM39, YIPF6, SMYD2, CILK1, TBCB, HDAC7, RBP4, S100A9, RPS6KA5, RPL18, RNF150, MRPS35, PTPRS, TADA3, LENG8, RSL24D1, FGFR1, HSPA1A, NUCLEOLIN, TRIM33, SGTA, NFATC2, STIL, MAP3K7, ZNF384, SNRNP200, HOXB2, SYVN1, TCF7L2, ELF3, SLC12A9, PIP5K1C, QTRT1, MAN1A2, NUP210, PLA2G10, MFAP1, SOX18, GMPPA, MAP3K13, HMOX2
Column: srep17386-s2.xls-S6-Unnamed_37
Caption: Supplementary Tables

Genes (64): HLA-DQA1, SMARCA4, RNF157, TEAD4, HSPA4, RPL18A, XAB2, OBSL1, MYH10, PAK4, TMEM109, LRRC41, SPC25, RER1, FDXR, PYM1, NDUFB5, SNTB1, YTHDF2, UBE2B, PCSK6, MRPS5, EPB41, STOM, MEST, SLC9A1, NUTF2, GSTK1, RGS13, NCKIPSD, RHEB, FLNC, TCEAL1, PCOLCE, PEX16, IGFBP3, FCGR2A, STXBP3, REPS1, PPL, ODC1, MAPK1, GRSF1, PLAC8, RNFT1, HSPG2, ZNF638, SASH1, MLF1, TRAFD1, FKBP10, TIFA, FASTKD2, SYMPK, TTC14, IRF6, HDAC9, COP1, TAF10, NUP107, TUBA4A, POLQ, SNRPA, SEMA4B
Column: srep17386-s2.xls-S6-Unnamed_38
Caption: Supplementary Tables

Genes (63): HEATR1, ZMYND8, RHOB, ZNF593, SNRPA1, TYSND1, PAXBP1, RRP1B, SNX27, TTC28, FLOT1, KMT2E, SELL, TAF11, RIF1, ZNF652, PDCD11, MSL2, UBR1, RALBP1, FLAD1, RNF166, TECR, PNRC2, PRRG2, TACC1, JPH1, RPL19, NET1, ICAM3, ELOC, OSBPL9, ERP29, VCL, GSTP1, FAM234A, MAPK9, NXF1, TRIP10, TRAM1, TNIP1, TNFSF4, PLXNA2, PDE9A, SEMA7A, S100A10, POLA2, MRRF, ITPRIP, HMOX2, TM4SF20, SKIC3, FRYL, FGR, PANK2, YOD1, PDLIM2, HSPA8, MAPK1IP1L, SHD, NDUFS1, HIF1AN, MYH9
Column: srep17386-s2.xls-S6-Unnamed_39
Caption: Supplementary Tables

Genes (62): KIF22, NFYA, RRP12, RNF167, MTMR9, NOP53, RIN1, MRAS, VGLL4, RHOA, IGFBP5, PDLIM3, SNRPB2, RPL24, VEZT, FLNB, SH2B1, ZBTB45, SPIN1, PRKACB, NACA, HMG20B, FLOT2, MYOF, WASHC4, HSD17B12, TRIM22, ZMIZ2, NCALD, SMPDL3A, PPP1R14B, NDC1, LYPD6B, TAF12, ETF1, PDZD11, ZNF584, PPARD, MTDH, SHKBP1, S100A2, PEPD, FSIP1, RIDA, ANOS1, PHB2, ELOB, TRIB1, AFG2B, NF2, TRAF2, THOP1, ROGDI, UQCC1, NXT1, GYS1, PARS2, DNAAF5, UBR2, TROAP, TXNL1, VASP
Column: srep17386-s2.xls-S6-Unnamed_40
Caption: Supplementary Tables

Genes (59): HOXA11, NDE1, KCNE4, SRPK2, TRIM29, SDCCAG8, FLYWCH1, UBE2T, TRIM33, HSPE1, SPINT1, HSPD1, MTERF1, WDR4, MVK, STAU1, RSRC2, VWF, LEF1, WASL, PAIP2, FXN, SIPA1, MTMR6, PHPT1, NGRN, PHLDB2, WIPF1, STK16, UBA3, SCAMP1, NDRG1, UBAC1, PDPN, PSME3IP1, PPARG, SMU1, NFAT5, POLR3B, PRMT3, TAF15, NCOA3, UTP18, YAP1, ITGA2, TIMM44, RNF185, ENTR1, RPL26, LCMT1, HEBP2, MDH1, FLNC, PTPRH, H2AX, HADHA, RRAS2, PDIA6, UBR3
Column: srep17386-s2.xls-S6-Unnamed_41
Caption: Supplementary Tables

Genes (57): TAF3, KIAA1191, HR, SNX18, MYO1F, TTF2, LEMD3, NGEF, NFKB1, HDLBP, HNRNPA0, ZNF467, SMYD3, RNF19A, THAP10, SKA2, SRRM1, RPL27, ITGA4, KAT5, ZSCAN9, GPX1, UBE3C, TRIM37, PINK1, NAV2, WIPF1, ZFP36L1, PHAX, TRMT1, NCOA6, SDHAF2, PLD3, UBR4, WDR82, SRM, LAMA2, HIGD1A, PPFIBP1, GEMIN4, MTERF3, PLEKHM2, FHL1, UBE2G1, PRDX6, RBM47, NDUFA10, THRAP3, NDUFB10, SPART, PRPF19, TARDBP, RRP9, FRS3, MAP4, NOP58, PPARGC1B
Column: srep17386-s2.xls-S6-Unnamed_42
Caption: Supplementary Tables

Genes (55): HNRNPA3, RPL28, PROX1, PPP1R3D, NECAP2, STK40, UBR5, IFRD1, SPRY4, LITAF, HMGB2, GUCA2A, HNRNPM, METTL9, USP14, WDR18, NSUN5, NFATC3, GNL3, SDCBP2, ZNF142, STAM, UBE2M, SNX8, MTG1, PIGX, FSCN1, TUBA1C, NEU4, TCERG1, NEDD4L, HACD3, SLC25A36, FYB1, TRIM11, PSMD9, ZFC3H1, NPAT, TAF5, TSC22D4, NFKBIA, TRPM7, RNF216, PSMA1, LMCD1, KATNAL1, SERBP1, PTGDS, LPAR2, PLXDC1, ITGA5, UQCRH, TWIST2, NOXO1, WIPF2
Column: srep17386-s2.xls-S6-Unnamed_43
Caption: Supplementary Tables

Genes (54): NFE2L1, TM7SF2, ZFAND5, FYN, RNF220, CEP126, TYK2, USP3, NFATC2, SPRYD4, PWP1, PTPN3, ITGA6, PUM1, ZNF292, RPL29, LRRK2, GUCY2C, PTMS, YBX1, PPP1R13B, NFKBIZ, HNRNPH3, OXSR1, TAF5L, XPO6, ZNF143, TFF3, NT5DC2, STAM2, NLE1, ZNF92, PTPN11, GNPTAB, PRRX1, SEMA3B, PTBP1, HNRNPUL1, SMPD1, UBE2Q1, USP2, SH3YL1, ZNF317, NFKBIB, MTPAP, LOXL1, MLST8, HSD17B11, UBXN1, NR2C2, IKZF2, TRIP4, LMCD1, TXNL4B
Column: srep17386-s2.xls-S6-Unnamed_44
Caption: Supplementary Tables

Genes (49): HEXA, NFE2L2, NUDCD3, USP30, NUP205, HSPB1, NFATC2IP, DENND2B, PAK1, RPL35, ITGA8, TNFRSF10B, USP25, SDC2, NFKBIE, GART, RAI14, RASSF1, STAMBP, ZNF281, PRKD2, IFFO1, RBM12, MMUT, USP31, MME, OLFM1, IKZF5, SIRT6, RANBP9, HNRNPDL, MBD1, PUS1, UBXN4, ZNF341, RNF26, GALNT10, PGLS, SH3RF2, QRICH1, UCHL3, U2AF1, MCL1, GTF3C1, TAF6, VPS18, KLHL20, LRRC32, ZMPSTE24
Column: srep17386-s2.xls-S6-Unnamed_45
Caption: Supplementary Tables

Genes (46): HNRNPR, RGS3, MAFB, OTUD7B, SUMF1, SLC1A1, TAF6L, SYNJ2, SERPINF1, ICAM1, OLR1, UBXN6, NFATC4, ITGB1, HSPH1, VTA1, MRPS34, RBM4, WARS1, SRRT, ING1, PHLDA1, RPL37A, MEX3D, GTF3C4, R3HDM1, PAK6, ZNF335, NKIRAS2, PWP1, PTMA, GALNT2, RNF34, NDUFA8, MECOM, RASSF2, IRX5, NR3C1, RARA, KLK10, GDI2, ZNF644, OLA1, ZER1, U2AF2, TNFRSF1A
Column: srep17386-s2.xls-S6-Unnamed_46
Caption: Supplementary Tables

Genes (42): PAM, KBTBD6, LAMA4, NDUFS5, MAP3K3, NAGPA, UFD1, PITX1, TRPM2, PAWR, RPL6, GAPVD1, OCIAD1, TRADD, ZG16B, SLC4A4, PALB2, PCGF1, RBPMS, MTR, SAMD4A, GLRX5, RNF43, TAF7, RARG, TACO1, RACGAP1, SLC12A4, ILK, MFN2, RASSF4, PARD6A, NTAQ1, HSH2D, ITGB1BP1, RBM7, UGP2, H2AZ1, PCP4, MARF1, ING2, RAN
Column: srep17386-s2.xls-S6-Unnamed_47
Caption: Supplementary Tables

Genes (41): TXNDC9, NGRN, GLUD1, WBP4, IPO11, SPDEF, P3H1, KBTBD7, PANK1, SCAMP2, PARK7, PDRG1, MN1, UGDH, TNC, ZNF646, TRAF2, RPL7, TAF9, RPS3, RCN3, PARD6B, PDCD6IP, USP13, NFATC3, RANBP1, PHF14, PLSCR1, MKS1, RBM14, PDE2A, HK1, MYL12B, GM2A, KCNK1, ITGB7, RASSF5, RNF5, RNF34, LTBP4, IL6ST
Column: srep17386-s2.xls-S6-Unnamed_48
Caption: Supplementary Tables

Genes (39): GNS, TBCA, PFKFB2, MDC1, PBX2, USP5, USP53, NOB1, RBM39, RRP8, LUC7L2, KCNH2, TRPC4AP, PRUNE2, RPL7A, SPINK5, RNF6, TNFAIP6, PIP4K2A, INPPL1, IPO4, KDM1A, SFN, PCCB, HOXB5, RPLP0, UPP1, PML, MRC2, LAMA3, PDE4A, PDPN, WWOX, GOT1, MPHOSPH8, MYLIP, PPP6C, RANBP2, RNF31
Column: srep17386-s2.xls-S6-Unnamed_49
Caption: Supplementary Tables

Genes (40): ZNF207, TBP, VAPA, MTCH1, SLC39A1, UNC5B, MAD2L1BP, VIM, PPID, PHF20, RXRB, ISG20L2, PIP5K1A, USP6NL, PRKDC, SART1, RPS11, RBM6, KEAP1, TRIB2, PCNT, RAB37, RSPRY1, RANBP3, GPX1, HSPD1, RC3H2, NYNRIN, GOT2, KDELR1, SIK1, MLH1, NUBP1, PTCD1, IRAG1, SYTL2, KDM4C, LAMA5, SART3, RABEP1
Column: srep17386-s2.xls-S6-Unnamed_50
Caption: Supplementary Tables

Genes (40): ICE1, VPS13D, IFITM2, SIAH1, KDM5A, RUNX1, RBPMS, LAMB1, MRPL36, SMUG1, SIRT1, RAF1, MGLL, GRB7, PKD2, RARS1, NEDD4, SLC27A2, NUBP2, ITGB5, ZNF451, GSPT1, PLEKHA6, TBPL1, RPS13, PPIL2, RPL22, PUS1, SHMT2, RANGAP1, CCAR2, PGAM5, WFS1, VCP, PEBP1, SF3B2, MYH10, ZNF32, TFF1, TRPV2
Column: srep17386-s2.xls-S6-Unnamed_51
Caption: Supplementary Tables

Genes (37): PEX1, SLC25A3, SAMSN1, ZBTB43, REL, MLPH, TSPAN4, NF1, KLF10, PPP1R12B, RPL4, SP1, PLXND1, RPL23A, PKIA, ST6GALNAC6, IGF2BP3, PLD1, RCN3, SBF2, LHPP, SPR, KRT10, KHDRBS1, SLC1A4, GSN, GXYLT1, NUCKS1, TSPAN1, VCPIP1, LAMB3, NEXN, SFPQ, PUSL1, MSH2, RPS15A, TP53
Column: srep17386-s2.xls-S6-Unnamed_52
Caption: Supplementary Tables

Genes (36): PPP1R15A, PMP22, SPTAN1, LIMS1, HADHA, MSH3, PLOD2, PKIG, MPHOSPH6, ZNF239, YIPF5, NRP2, IMMT, RFXANK, KLF11, NOD2, LGALS3BP, RPLP1, HCST, PLXNB1, SH3BP5L, ITPRID2, RPS16, RPL5, LAMC2, TBC1D5, STAM2, PARN, SCOC, LIF, TSFM, TP53RK, TWIST1, SF1, RELB, SP2
Column: srep17386-s2.xls-S6-Unnamed_53
Caption: Supplementary Tables

Genes (35): KLF16, LIMS2, LDLR, IPO8, SMAD3, MSH6, RIPK3, RPS7, MRPL45, HARS1, PLXNB2, HSH2D, UTP20, MRPS12, PPP1R9B, SHCBP1, RPUSD3, TPRKB, RPS18, SLC1A1, LRBA, OPA1, TFF1, ZFYVE28, TWIST2, SPTBN1, PPP5C, PMAIP1, PPM1F, SP5, TMEM102, PDXDC1, TOPORS, RPS27A, OLFML3
Column: srep17386-s2.xls-S6-Unnamed_54
Caption: Supplementary Tables

Genes (34): SNAPC5, IPO9, MTMR14, TNFAIP3, JCHAIN, HLA-B, RPS2, KLF5, LGALS8, SDF4, VASN, PRKCI, RPUSD4, TACC2, NAT9, RPL23, LTBP2, PALLD, PAPOLA, SIPA1L3, MUTYH, PRKAR1A, SMUG1, TOLLIP, TRAF7, PLK1, PNKD, POLE, RPS8, LOX, VDAC2, SEC13, TRAM2, SSRP1
Column: srep17386-s2.xls-S6-Unnamed_55
Caption: Supplementary Tables

Genes (34): SUPV3L1, POR, POLG, KLF9, PBX3, PAPPA, TRIM32, QKI, TDG, HLA-C, LOXL1, SAFB2, NBR1, TNS1, TXNRD2, POLR2C, VPS33A, RAB35, RPS23, SUPT4H1, IQCE, SEC31A, OFD1, TRIM2, NBN, SP1, LYN, LRPPRC, INPP5D, RPS27, SLC11A2, ZNRD2, VCAN, SEC61B
Column: srep17386-s2.xls-S6-Unnamed_56
Caption: Supplementary Tables

Genes (33): PLAG1, NCF4, SASS6, RALBP1, IRS1, RPS26, TARS2, TMEM161A, LCOR, POLR3E, TLK2, USF1, TTC19, SLC8A2, TPD52L1, MAGED2, PCDH7, LRG1, PTPRF, RPS3, OGFOD2, NDUFA5, TRIM25, STIP1, IQGAP3, STAT6, PXMP2, XPOT, MCAM, RAC1, SERP1, SEH1L, HYOU1
Column: srep17386-s2.xls-S6-Unnamed_57
Caption: Supplementary Tables

Genes (33): TMEM51, UBAP2L, SNRK, MMP10, MACO1, TMSB10, RMI1, RUVBL1, SEC23A, RPL12, CIP2A, MCM7, PCSK5, MPZL1, NHEJ1, ORMDL3, MAD1L1, NDUFS6, YARS2, RPS5, USF2, TPD52L2, TRIM35, TAF1D, PRR14, ITGB4, SIVA1, RHOA, SNUPN, PLK4, KCTD12, SPR, WDR37
Column: srep17386-s2.xls-S6-Unnamed_58
Caption: Supplementary Tables

Genes (33): TRIM21, SLC27A4, SYNPO, SOD1, PSMD7, RHOC, NHLRC1, TPP1, WWP2, MAFK, SEC23B, ZCCHC8, RPS9, RNF150, PDE5A, RPL8, THG1L, PAFAH1B3, MS4A1, TSPYL4, TMX4, NLRP2, NID1, ZMIZ1, MDN1, LAS1L, KLRK1, PPM1A, SKP1, SRP19, UBQLN1, LAT2, TRIM5
Column: srep17386-s2.xls-S6-Unnamed_59
Caption: Supplementary Tables

Genes (33): SRP54, PRKAR1B, NIPSNAP1, OGG1, ZNF385A, PDCD5, SLC25A6, MLF2, TTC3, YIPF3, LRRC59, UBE2D3, MBD4, RSL1D1, MUC1, TJP2, LETM1, TMEM216, RPS24, RHOH, SNCA, RPP30, LCK, TSC2, NPNT, PEA15, SNRPE, TRIM24, TNFRSF1B, TRUB2, QPRT, VSNL1, ZDHHC6
Column: srep17386-s2.xls-S6-Unnamed_60
Caption: Supplementary Tables

Genes (31): TNS4, SDHA, MMS19, SPINT1, UBE2D4, STK4, WDR7, LONP1, LEPR, PKD2, PRRG2, SPAG9, YIPF4, RHOJ, RSU1, STIP1, UCP2, UBXN1, YY1AP1, ZNF226, P4HB, MBTPS1, PALB2, NUDT1, LTA4H, S100P, NCK1, PFDN1, RCC1L, RHOT2, TNNT3
Column: srep17386-s2.xls-S6-Unnamed_61
Caption: Supplementary Tables

Genes (30): MAP1LC3B, PCNA, STAU1, LEPROT, STK11, VPS26B, WDR77, ZBTB20, TPD52, RUFY3, NEDD9, TAB1, OBSL1, THOC6, ZHX2, WNK1, SAP30L, YY1AP1, UBE2E3, RND3, RNPS1, PLEKHA4, PCOLCE, PLXDC2, MTMR4, TNPO1, PYCR2, SPNS1, MACROD1, MEF2A
Column: srep17386-s2.xls-S6-Unnamed_62
Caption: Supplementary Tables

Genes (29): PYGL, MIER1, PPP1R3C, MYC, TFIP11, TMEM160, POLR3F, ST14, UBE2G2, ZNF165, SAMD4A, OSBPL11, TANK, YWHAG, NEIL1, ZBTB40, SLC12A6, MAP7D1, PDX1, ZNF276, TNPO2, TARBP2, PCSK9, VPS29, TSC1, LIG3, RRN3, SF1, MAPRE1
Column: srep17386-s2.xls-S6-Unnamed_63
Caption: Supplementary Tables

Genes (28): RAB13, TIMM44, TRA2A, WDR74, MIER2, TPR, MYO1B, NMT1, SAT1, LPXN, POFUT1, ZBTB5, OSBPL8, YWHAQ, PRICKLE2, MAT2A, THAP10, SF3B3, SCP2, UBE2H, PSMD11, ZNF184, PLXDC1, MAST4, TBK1, TSFM, TNRC6A, SPRED2
Column: srep17386-s2.xls-S6-Unnamed_64
Caption: Supplementary Tables

Genes (26): PODXL, VRK3, MYO1D, PDPK1, SKIC2, TIMM50, MDH2, POLA1, PTPRS, MFGE8, MNT, THAP8, YWHAZ, TRIAP1, UBE2J2, RAB2B, SF3B3, TNRC6B, SECISBP2, UCP2, RBM24, MAP4K5, PDHB, YIF1A, TUBA1C, SRGAP1
Column: srep17386-s2.xls-S6-Unnamed_65
Caption: Supplementary Tables

Genes (25): USP21, WDR45, MICA, PDSS2, RAB34, TUBB3, POLE, TM4SF1, SELENOT, SPAG5, PDIA6, RAB27A, TMBIM6, TRIO, MET, MFHAS1, ZNF490, UBE2L3, SERPINF1, TTC9C, SH2B1, PODXL2, NCAPG2, MXD1, XPO1
Column: srep17386-s2.xls-S6-Unnamed_66
Caption: Supplementary Tables

Genes (25): MICAL1, UNKL, SMCR8, XPO5, SFRP2, RAB38, MIPEP, ZNHIT2, MIF, WDR77, XPNPEP3, TUFT1, MXI1, TNFRSF1A, NEK6, SPG7, RIF1, ELOB, PPP3CC, UBE2L6, PDXK, PLCG1, TOMM20, PPIC, USP37
Column: srep17386-s2.xls-S6-Unnamed_67
Caption: Supplementary Tables

Genes (24): PTK2, SMARCA1, UFC1, RABIF, SNAP29, YBX1, DNAAF10, PRIM2, MLH3, NKX3-2, XPO7, WEE1, TNFRSF1B, TOMM22, MPG, NEK7, ZC3H4, RUNX1, RNF10, SRCAP, UBE2V1, MUC20, PGS1, TLE3
Column: srep17386-s2.xls-S6-Unnamed_68
Caption: Supplementary Tables

Genes (23): PTK2B, SNTB1, WNK4, XPOT, THAP11, MMAA, MRPL57, ROGDI, NFIL3, PINK1, NCK1, ZNF326, WIPI2, ZNF175, SCYL3, PRKDC, OGT, TNIP2, TOM1, UBE2Z, TOMM40, SNX18, RUNX3
Column: srep17386-s2.xls-S6-Unnamed_69
Caption: Supplementary Tables

Genes (22): PSD3, SYNM, NPC2, TP53BP2, WTAP, MRM1, UBE4A, ZNF823, SERPINE2, PTPN1, TRADD, ZNF346, RPA2, TP53, HEMK2, PARP12, ZNF689, SORT1, SASH3, TPM4, PLEC, NEIL1
Column: srep17386-s2.xls-S6-Unnamed_70
Caption: Supplementary Tables

Genes (19): PYCR3, NEK3, TRIM28, TAGLN, YWHAE, NRDC, SPATS2L, RPH3AL, SCAMP3, TUFM, PCDH9, UHRF2, NAA50, PPP1R3C, SERPINF2, TRABD, PTPN11, MRPL12, TRAF2
Column: srep17386-s2.xls-S6-Unnamed_71
Caption: Supplementary Tables

Genes (19): YWHAG, TUBA1C, PTPN12, NUBP2, SCNN1A, NASP, PFDN5, RPLP1, TRPC4AP, MRPL14, PYGB, SLC7A11, USP18, TGFB3, PRKCI, UNKL, VDAC2, STARD13, NEURL4
Column: srep17386-s2.xls-S6-Unnamed_72
Caption: Supplementary Tables

Genes (18): THBS2, NUP188, VPS4A, SUB1, RAD1, UBA1, SPINK1, NDUFA7, MRPL20, RANBP6, S100A8, PTPN4, SCNN1G, PHF12, ZBTB17, ZBTB21, NFS1, TUBA1A
Column: srep17386-s2.xls-S6-Unnamed_73
Caption: Supplementary Tables

Genes (17): NUP205, TAB3, SRGN, NOM1, ZNFX1, TNFSF4, NISCH, XPO6, SAT1, SIK3, UQCR10, PML, MRPL28, TUBB, PTPRC, RAD18, RBM28
Column: srep17386-s2.xls-S6-Unnamed_74
Caption: Supplementary Tables

Genes (16): SCO1, PPA1, TUBB2B, PTPRG, SKIL, MRPL37, TPST1, ORMDL1, ZC3H18, TGFBI, NOSIP, RCBTB1, TACC2, UROD, PDGFRB, RAD50
Column: srep17386-s2.xls-S6-Unnamed_75
Caption: Supplementary Tables

Genes (16): RNMT, UACA, TGM2, PTPRN2, ZNF174, SMAD2, PARVG, RAD51, TCF7L2, TUBA1A, MRPL39, PECAM1, NUDCD2, SERPINB9, USP18, PPARD
Column: srep17386-s2.xls-S6-Unnamed_76
Caption: Supplementary Tables

Genes (16): PCID2, PXN, SERTAD3, PRDM1, TGFA, VPS53, UBA52, RAD51C, THBS1, PI4KA, UNC5B, SMAD3, ZNF263, RPL21, NUP155, MRPL4
Column: srep17386-s2.xls-S6-Unnamed_77
Caption: Supplementary Tables

Genes (16): RALGAPB, SMPD3, VCAN, PIK3AP1, PDXDC1, MRPL40, OTUB1, RAD9A, RBBP4, TLK1, TNC, ZSCAN32, RPL26L1, SMAD4, YOD1, UNC5CL
Column: srep17386-s2.xls-S6-Unnamed_78
Caption: Supplementary Tables

Genes (15): RAPGEFL1, SNRPG, RPLP2, PAFAH1B2, PIK3CA, TNFAIP6, ZNF598, ZYX, ZBTB47, MRPL44, RPL10, TMEM123, PHB2, REPIN1, SMAD6
Column: srep17386-s2.xls-S6-Unnamed_79
Caption: Supplementary Tables

Genes (12): RBBP8, TNFSF11, REST, MRPL48, RPL13, PIK3CB, PNKP, STX5, PAICS, SMAD7, TSPAN4, RPS4X
Column: srep17386-s2.xls-S6-Unnamed_80
Caption: Supplementary Tables

Genes (12): TRAK2, SEMA7A, RFX5, SYTL2, PCMT1, PIK3CD, RBMS1, MRPL54, VCAN, PRKAB2, SMURF2, RRP1
Column: srep17386-s2.xls-S6-Unnamed_81
Caption: Supplementary Tables

Genes (12): TRIP10, RREB1, VWF, RRS1, SNIP1, PDIA4, TACO1, SGCD, RECQL, PRPSAP1, PIK3R1, MRPS14
Column: srep17386-s2.xls-S6-Unnamed_82
Caption: Supplementary Tables

Genes (12): TK1, SH2B3, PEBP1, ZC3H7A, SNRNP70, PIK3R3, SAP130, SAFB2, TSPAN12, RECQL4, PSMB1, MRPS15
Column: srep17386-s2.xls-S6-Unnamed_83
Caption: Supplementary Tables

Genes (11): SH3BGRL3, PFAS, TLE1, MRPS18B, TTYH3, SAP30L, PSMD3, SAMHD1, SOX9, RFC1, PLAUR
Column: srep17386-s2.xls-S6-Unnamed_84
Caption: Supplementary Tables

Genes (11): STAMBP, PGD, SATB1, PTP4A3, RFC2, SH3BP2, TMEM25, PLCG2, MRPS22, TWIST1, SEC24A
Column: srep17386-s2.xls-S6-Unnamed_85
Caption: Supplementary Tables

Genes (11): PLXNB2, SKAP1, SURF6, UPF2, SEC24C, SATB2, MRPS23, PINX1, HACD3, RFC4, TMPRSS3
Column: srep17386-s2.xls-S6-Unnamed_86
Caption: Supplementary Tables

Genes (11): TMSB4X, SKAP2, MRPS27, RAB3GAP2, PLPP3, SVEP1, RFC5, SESN2, SENP1, PREP, USP36
Column: srep17386-s2.xls-S6-Unnamed_87
Caption: Supplementary Tables

Genes (11): SNX12, SHMT1, RGS1, TBC1D1, PRKAB1, PPFIBP2, SERPINB5, MRPS34, TP53, VAMP4, RNF8
Column: srep17386-s2.xls-S6-Unnamed_88
Caption: Supplementary Tables

Genes (11): SQSTM1, TCF7, RPA1, VPS36, SIN3A, TP53I3, PTK6, PRKAG2, RPN2, MRPS5, SNX17
Column: srep17386-s2.xls-S6-Unnamed_89
Caption: Supplementary Tables

Genes (11): RPA2, SSBP1, VSNL1, TCTA, SOCS1, SACM1L, SIN3B, PTPN6, TRDMT1, RAB1B, MRPS7
Column: srep17386-s2.xls-S6-Unnamed_90
Caption: Supplementary Tables

Genes (11): MTG1, SLC29A1, RAB24, SBDS, YTHDF1, SORBS3, SYPL1, RRBP1, TRIB3, TFPI2, PTPRE
Column: srep17386-s2.xls-S6-Unnamed_91
Caption: Supplementary Tables

Genes (11): SRC, TGFBR2, TBC1D15, SNAI2, RAB5C, RRM2, SDF2L1, TUBB2A, MTPAP, ZKSCAN5, PTPRJ
Column: srep17386-s2.xls-S6-Unnamed_92
Caption: Supplementary Tables

Genes (11): UBR1, RAB8A, SP1, SEC61A1, ZNF398, TGIF2, RRM2B, TBC1D2B, MTRF1, RALGAPA2, DENND2B
Column: srep17386-s2.xls-S6-Unnamed_93
Caption: Supplementary Tables

Genes (10): RANBP1, THAP5, ZFP64, TECPR1, SYK, RAPGEF1, SP3, SERPINH1, MYO5C, RSBN1L
Column: srep17386-s2.xls-S6-Unnamed_94
Caption: Supplementary Tables

Genes (9): REXO2, TIA1, SPTLC2, NCAPD3, RBM19, SGPL1, SYNJ2, TM9SF2, SELENBP1
Column: srep17386-s2.xls-S6-Unnamed_95
Caption: Supplementary Tables

Genes (9): WHR1, TIAL1, RPS6KB2, TMED1, SERPINF1, SLC1A5, NCAPG2, RPL3, TNS2
Column: srep17386-s2.xls-S6-Unnamed_96
Caption: Supplementary Tables

Genes (9): TMEM160, TOB1, RPL32, SCG2, TNK2, SUDS3, COXFA4, SHQ1, SLC25A10
Column: srep17386-s2.xls-S6-Unnamed_97
Caption: Supplementary Tables

Genes (9): RPL35A, NDUFA5, SLC3A2, SLTM, SGK2, TMX1, TXNIP, TBX3, TTBK2
Column: srep17386-s2.xls-S6-Unnamed_98
Caption: Supplementary Tables

Genes (9): VANGL2, TNRC6B, SMC1A, SH2D3A, TUBA1B, NDUFA8, TCF19, SLC4A1AP, RPL36
Column: srep17386-s2.xls-S6-Unnamed_99
Caption: Supplementary Tables

Genes (9): TEAD1, WBP2, RPS14, NDUFA9, SSU72, URB1, TRA2A, SLC7A5, SH2D3C
Column: srep17386-s2.xls-S6-Unnamed_100
Caption: Supplementary Tables

Genes (9): SUMF2, TRMT61B, RPS28, TOP2B, SH3BP1, SLC7A7, WWP2, VIL1, NDUFAF1
Column: srep17386-s2.xls-S6-Unnamed_101
Caption: Supplementary Tables

Genes (9): NDUFAF3, USPL1, RPS29, SH3BP2, TDP1, SLC7A8, VPS13A, YAP1, UHRF1
Column: srep17386-s2.xls-S6-Unnamed_102
Caption: Supplementary Tables

Genes (9): SHC1, RRM1, TERF2, YES1, YTHDC2, SRPRB, BLTP3A, ZBED5, NDUFAF4
Column: srep17386-s2.xls-S6-Unnamed_103
Caption: Supplementary Tables

Genes (9): UTP6, SSR3, SIT1, ZBTB11, ZC3H4, NDUFB6, THNSL1, ZC4H2, S100A11
Column: srep17386-s2.xls-S6-Unnamed_104
Caption: Supplementary Tables

Genes (8): SKAP1, SEC11A, TIMELESS, SURF4, ZBTB3, WDR35, NDUFS1, ZNF768
Column: srep17386-s2.xls-S6-Unnamed_105
Caption: Supplementary Tables

Genes (7): SEC14L1, NDUFS2, TIPARP, SNX17, FASTKD4, ZCCHC7, NSD2
Column: srep17386-s2.xls-S6-Unnamed_106
Caption: Supplementary Tables

Genes (7): ZBTB4, TMBIM4, TIPIN, NDUFS3, ZDHHC4, SET, SNX8
Column: srep17386-s2.xls-S6-Unnamed_107
Caption: Supplementary Tables

Genes (7): ZBTB7A, ZEB1, SORBS2, TOP2A, TMCO1, SETBP1, NDUFS5
Column: srep17386-s2.xls-S6-Unnamed_108
Caption: Supplementary Tables

Genes (7): TOR1B, TANGO6, SPEN, ZMYM2, NDUFS7, ZBTB7B, SGK1
Column: srep17386-s2.xls-S6-Unnamed_109
Caption: Supplementary Tables

Genes (7): TMEM41B, ZFPM2, SHMT2, TP53, NFKBIL1, SPHK2, ZMYM4
Column: srep17386-s2.xls-S6-Unnamed_110
Caption: Supplementary Tables

Genes (7): NLRX1, SOD2, TPRG1L, TEK, ZNF217, ZMYM5, TNFRSF14
Column: srep17386-s2.xls-S6-Unnamed_111
Caption: Supplementary Tables

Genes (7): TNPO3, THAP2, NOL11, ZNRF3, ST13, ZNF8, TRIM47
Column: srep17386-s2.xls-S6-Unnamed_112
Caption: Supplementary Tables

Genes (5): NOP56, UIMC1, STT3A, TSC22D1, THY1
Column: srep17386-s2.xls-S6-Unnamed_113
Caption: Supplementary Tables

Genes (5): TAGLN2, TLN1, NPTX2, UNG, EIPR1
Column: srep17386-s2.xls-S6-Unnamed_114
Caption: Supplementary Tables

Genes (5): TNK2, UNC45A, NRXN3, TALDO1, USP1
Column: srep17386-s2.xls-S6-Unnamed_115
Caption: Supplementary Tables

Genes (5): NUP205, ATP5MK, WDR48, TNS3, TARS1
Column: srep17386-s2.xls-S6-Unnamed_116
Caption: Supplementary Tables

Genes (5): OXA1L, TFRC, USP9X, WDR70, TRIP6
Column: srep17386-s2.xls-S6-Unnamed_117
Caption: Supplementary Tables

Genes (5): TIMM13, P4HA1, WRN, VDAC3, TTBK2
Column: srep17386-s2.xls-S6-Unnamed_118
Caption: Supplementary Tables

Genes (5): PADI2, XPO4, TIMP2, XPC, TYROBP
Column: srep17386-s2.xls-S6-Unnamed_119
Caption: Supplementary Tables

Genes (5): TKT, XRCC4, XPO5, URB1, PAK1IP1
Column: srep17386-s2.xls-S6-Unnamed_120
Caption: Supplementary Tables

Genes (5): PARP10, TMEM120A, XRCC5, XPO7, UTRN
Column: srep17386-s2.xls-S6-Unnamed_121
Caption: Supplementary Tables

Genes (5): ZC3H11A, ZFPM1, PARS2, VAV2, TMEM131
Column: srep17386-s2.xls-S6-Unnamed_122
Caption: Supplementary Tables

Genes (5): ZNF639, VIL1, ZNF121, PCCB, TNIK
Column: srep17386-s2.xls-S6-Unnamed_123
Caption: Supplementary Tables

Genes (5): TFF1, S100A2, FERMT1, SLC4A4, PHLDA1
Column: srep17386.nxml--genes
Caption: communities we found that a few communities were remarkably enriched in signature genes (see **Table 1**)  Intersection of Collisson signature and Pancreatic communitiesSLC4A4PHLDA1TFF1FERMT1CAS100A2

Paper: PMC4671005 (part 8 of 8)
